Gene lists read by software from the paper's tables and supplementary files (Rummagene). Names were converted to human gene symbols, whatever the organism studied; row order is not kept.

Genes (26): CAPRIN1, CCDC163, CD58, CHURC1, DDX3Y, EIF1AY, ENTPD5, ERAP2, GSTM1, HLA-DQA1, HLA-DRB1, HLA-DRB4, KDM5D, NADK, PRDM2, PSMD9, PSPH, QKI, RBM18, RPS4Y1, SAFB2, UQCRFS1, USP9Y, UTY, ZC2HC1A, ZFY
Column: 2050-7771-2-17.nxml--Gene_symbol
Caption: The transcript marker was trained on a publically available dataset of 47 Affymetrix HG-U**1**  Result of Hartigans’ dip testDDX3YHLA-DQA1USP9YTXLNG2PRPS4Y1HLA-DRB4XISTKDM5DEIF1AYTSIXUTYCHURC1---ZFYPSPHPSMD9HLA-DRB1CCDC163PUQCRFS1GSTM1NADKZC2HC1AQKIRBM18PRKYENTPD5SAFB2CAPRIN1PRDM2CD58ERAP2

Paper: PMC4184161
